Paper: PMC5942826
Source: Rummagene, which extracts columns of genes from supplementary tables. Genes are given as human symbols even where the study used another organism, and not in the table's order.

Column: pone.0197051.s002.docx-0-Locus
Caption: A total of 52 SNPs belonging to 19 genes (**S2 Table**)  Details of genes, chromosome location and genomic location at 52 SNP loci under study.(DOCX)  Click here for additional data file
Genes (18): MAP3K14, ICOSLG, IL15RA, TNFSF13, TNF, SOCS3, CLEC4E, IL6, IL4, IL15, CXCL8, TGFB1, IL1B, IL4R, SLC11A1, PTX3, TLR3, TLR4
